Paper: PMC12004211
Source: Rummagene, which extracts columns of genes from supplementary tables. Genes are given as human symbols even where the study used another organism, and not in the table's order.

Column: mmr-31-06-13522.nxml-Table_I-Genes
Genes (5): GAPDH, GCLC, HMOX1, MUC5AC, NQO1
